Paper: PMC6707717
Gene lists read by software from the paper's tables and supplementary files (Rummagene). Names were converted to human gene symbols, whatever the organism studied; row order is not kept.

Column: v1.xml-Table_2_---Unnamed_0
Genes (7): CCL2, EGF, IL10, IL2, IL4, IL6, VEGFA
